Paper: PMC6196941
Source: Rummagene, which extracts columns of genes from supplementary tables. Genes are given as human symbols even where the study used another organism, and not in the table's order.

Column: bmjsem-2018-000400supp001.docx-0-Search_Terms
Genes (19): FAU, HTR1E, PSMD1, RPS13, RPS15, RPS16, RPS17, RPS18, RPS19, RPS20, RPS21, RPS23, RPS24, RPS25, RPS26, RPS27, RPS28, RPS29, RPS5
